Gene lists read by software from the paper's tables and supplementary files (Rummagene). Names were converted to human gene symbols, whatever the organism studied; row order is not kept.

Genes (7): DUOX2, FBXW12, MRPS30, NOD2, PLA2G4E, PTGFRN, TDRD5
Column: main.nxml--Gene
Caption: affected compared with unaffected family members at a LDAK P value less than .05 (**Table 2**)  The Seven Prioritized Exome Variants in Family BDUOX2PLA2G4EMRPS30NOD2TDRD5FBXW12PTGFRN

Genes (64): A3GALT2, ACP3, ALK, AP4M1, ARHGEF28, ATF6B, BTN2A2, CATSPERZ, CDSN, CEP44, CPA3, CSF2RB, CTAGE15, DENND10, DENND5A, DNAH7, DST, ELOA2, ERO1B, EVX1, FBXL6, GGA3, GNGT1, GPATCH1, HAS1, IGF2BP3, KIF26B, MAP1S, MEGF10, MYMK, NAT10, NCK1, NDUFAF2, NEB, NLRP2, NOD2, NPFFR2, OR52A1, OR8B8, PALS2, PCK2, PIK3C2A, PLCH1, POM121L2, RAB38, RNF31, SDK1, SLC12A4, SLC4A9, STK33, STON2, SUGP2, TAS1R1, TMEM143, TPTE2, TRIM22, TTF2, UBQLNL, UGT2B7, VEPH1, WDFY3, ZC3H18, ZFPL1, ZNF730
Column: mmc2.xlsx-Supplementary_Table_2-Gene
Caption: Supplementary Table 2

Genes (63): A3GALT2, ACP3, ALK, AP4M1, ARHGEF28, ATF6B, BTN2A2, CATSPERZ, CDSN, CEP44, CPA3, CSF2RB, CTAGE15, DENND10, DENND5A, DNAH7, DST, ELOA2, ERO1B, EVX1, FBXL6, GGA3, GNGT1, GPATCH1, HAS1, IGF2BP3, KIF26B, MAP1S, MEGF10, MYMK, NAT10, NCK1, NDUFAF2, NEB, NLRP2, NOD2, NPFFR2, OR52A1, OR8B8, PCK2, PIK3C2A, PLCH1, POM121L2, RAB38, RNF31, SDK1, SLC12A4, SLC4A9, STK33, STON2, SUGP2, TAS1R1, TMEM143, TPTE2, TRIM22, TTF2, UBQLNL, UGT2B7, VEPH1, WDFY3, ZC3H18, ZFPL1, ZNF730
Column: mmc2.xlsx-Supplementary_Table_2-SYMBOL
Caption: Supplementary Table 2

Genes (10): DUOX2, EBLN2, FBXW12, MRPS30, NOD2, PLA2G4E, PTGFRN, PUSL1, RNF186, TDRD5
Column: mmc3.xlsx-B_out-Gene
Caption: Supplementary Table 3

Genes (11): DUOX2, EBLN2, FBXW12, MRPS30, NBPF14, NOD2, PLA2G4E, PTGFRN, PUSL1, RNF186, TDRD5
Column: mmc3.xlsx-B_out-SYMBOL
Caption: Supplementary Table 3

Paper: PMC5643259
